Paper: PMC4500609
Source: Rummagene, which extracts columns of genes from supplementary tables. Genes are given as human symbols even where the study used another organism, and not in the table's order.

Column: ott-8-1651.pdf-6-Table_2
Genes (56): ACTN1, ACTN2, ACTN4, AKT1, AKT2, AKT3, BCAR1, CAPN2, CAV1, CAV2, CDC42, CTNNB1, DIAPH1, DNM1, DNM2, DSP, DST, FLNA, FLNB, FXYD5, GNG11, HGS, HPSE, HRAS, ILK, ITGA3, ITGA5, ITGA6, ITGAM, ITGAV, ITGB1, ITGB2, ITGB4, ITGB5, PARD6B, PARVA, PARVB, PDPK1, PRKCA, PTK2, RAC1, RAC2, RAF1, RAP1A, RHOA, RPSA, SGCE, SH3PXD2A, SHC1, SOS1, TLN1, TMEM132A, VASP, VAV2, VCL, ZYX

Column: ott-8-1651.pdf-11-Gene
Genes (43): ADAMTS13, CCN2, CD44, CDH1, CLEC3B, COL12A1, COL14A1, COL16A1, COL5A1, COL6A1, COL7A1, CTNNA1, CTNNB1, CTNND1, CTNND2, HAS1, ICAM1, ITGA1, ITGA2, ITGA3, ITGA5, ITGA6, ITGA7, ITGAM, ITGAV, ITGB1, ITGB2, ITGB4, ITGB5, LAMA3, LAMB1, LAMB3, LAMC1, MMP15, SELE, SGCE, SPG7, SPP1, THBS1, THBS3, TNC, VCAN, VTN
